Paper: PMC7131892 (part 123 of 222)
Gene lists read by software from the paper's tables and supplementary files (Rummagene). Names were converted to human gene symbols, whatever the organism studied; row order is not kept.

Column: NIHMS1554664-supplement-Sup_DataSet_4.xlsx-GO_MDD_AB-Unnamed_358
Genes (8): ADAMTSL3, CCL11, EFCAB7, FBXW8, JMY, PCDH15, RUNX1, VAMP2

Column: NIHMS1554664-supplement-Sup_DataSet_4.xlsx-GO_MDD_AB-Unnamed_359
Genes (8): CHRNB2, PLEKHH2, PPP1CA, RACK1, SLC26A6, TWF1, UBE2C, USP16

Column: NIHMS1554664-supplement-Sup_DataSet_4.xlsx-GO_MDD_AB-Unnamed_360
Genes (7): CLEC6A, DVL3, FER, RAG2, TNIK, TYSND1, WASHC2C

Column: NIHMS1554664-supplement-Sup_DataSet_4.xlsx-GO_MDD_AB-Unnamed_361
Genes (8): AP2M1, ATP6V1E2, CHUK, CORO1B, OBSCN, TRAF6, VIPAS39, ZFYVE9

Column: NIHMS1554664-supplement-Sup_DataSet_4.xlsx-GO_MDD_AB-Unnamed_362
Genes (8): CFL1, EPS8, GRIN2C, LEPROT, MMP14, PRKDC, SORBS2, UBE2O

Column: NIHMS1554664-supplement-Sup_DataSet_4.xlsx-GO_MDD_AB-Unnamed_363
Genes (8): CPAP, CXADR, FIS1, HCRT, KLHL38, LYN, RARG, SPPL3

Column: NIHMS1554664-supplement-Sup_DataSet_4.xlsx-GO_MDD_AB-Unnamed_364
Genes (8): ANAPC2, ANG, FGD5, INS, JMY, RHBDL2, SHANK1, SSH3

Column: NIHMS1554664-supplement-Sup_DataSet_4.xlsx-GO_MDD_AB-Unnamed_365
Genes (6): CPA2, KBTBD11, LRP5, PLEKHH2, RHOC, VAMP2

Column: NIHMS1554664-supplement-Sup_DataSet_4.xlsx-GO_MDD_AB-Unnamed_366
Genes (7): CPA5, HMSD, OBSCN, PLPP3, PTPRM, RNF152, TTN

Column: NIHMS1554664-supplement-Sup_DataSet_4.xlsx-GO_MDD_AB-Unnamed_367
Genes (7): ADAMTS4, CCSAP, FMN2, PRKAA2, SPTBN2, TRIM16, TRIM72

Column: NIHMS1554664-supplement-Sup_DataSet_4.xlsx-GO_MDD_AB-Unnamed_368
Genes (7): ADCY6, C1QC, DRAXIN, ORM2, PPARGC1B, SORBS2, UBE2U

Column: NIHMS1554664-supplement-Sup_DataSet_4.xlsx-GO_MDD_AB-Unnamed_369
Genes (7): ARIH2, ELMO1, LEP, ORM1, PSMB4, RHOC, WNT4

Column: NIHMS1554664-supplement-Sup_DataSet_4.xlsx-GO_MDD_AB-Unnamed_370
Genes (7): C1R, MIF, NPPA, TTN, UBE2N, VANGL2, WHAMM

Column: NIHMS1554664-supplement-Sup_DataSet_4.xlsx-GO_MDD_AB-Unnamed_371
Genes (7): ACE, BAG4, DISC1, FMN2, INS, P2RY2, RNF212

Column: NIHMS1554664-supplement-Sup_DataSet_4.xlsx-GO_MDD_AB-Unnamed_372
Genes (7): BAIAP2, CLEC5A, FRZB, GHRL, PIP, PPARGC1B, RNF186

Column: NIHMS1554664-supplement-Sup_DataSet_4.xlsx-GO_MDD_AB-Unnamed_373
Genes (6): ADAMTS3, ANAPC2, DOC2B, KIT, KLHDC7A, TMPRSS3

Column: NIHMS1554664-supplement-Sup_DataSet_4.xlsx-GO_MDD_AB-Unnamed_374
Genes (6): ADAMTS13, BRAF, FOXC2, FZD5, KLHL28, WHAMM

Column: NIHMS1554664-supplement-Sup_DataSet_4.xlsx-GO_MDD_AB-Unnamed_375
Genes (6): BAG4, BDNF, FCN2, FMNL2, PYGO2, SHARPIN

Column: NIHMS1554664-supplement-Sup_DataSet_4.xlsx-GO_MDD_AB-Unnamed_376
Genes (6): ADORA1, GHRL, GRHL3, PCSK7, PFN4, ZNRF2

Column: NIHMS1554664-supplement-Sup_DataSet_4.xlsx-GO_MDD_AB-Unnamed_377
Genes (5): CDK5R1, DYRK1A, NCK1, PRICKLE2, RNF182

Column: NIHMS1554664-supplement-Sup_DataSet_4.xlsx-GO_MDD_AB-Unnamed_378
Genes (6): ANO6, BRAF, DCD, MRAS, RNF135, RYK

Column: NIHMS1554664-supplement-Sup_DataSet_4.xlsx-GO_MDD_AB-Unnamed_379
Genes (6): ACAN, GRB2, GRIK3, JOSD2, SIAH2, WASF2

Column: NIHMS1554664-supplement-Sup_DataSet_4.xlsx-GO_MDD_AB-Unnamed_380
Genes (6): AUTS2, CAPZA3, NCK1, RNF41, SENP2, SENP3

Column: NIHMS1554664-supplement-Sup_DataSet_4.xlsx-GO_MDD_AB-Unnamed_381
Genes (6): ASB18, ASRGL1, CATIP, HTR1A, PITX2, WASF2

Column: NIHMS1554664-supplement-Sup_DataSet_4.xlsx-GO_MDD_AB-Unnamed_382
Genes (6): CATIP, CDH4, PPP1R9A, TERT, UBA7, USP24

Column: NIHMS1554664-supplement-Sup_DataSet_4.xlsx-GO_MDD_AB-Unnamed_383
Genes (6): CTRC, F11R, GRIK2, HTR1D, PPP1R9A, UBE2E2

Column: NIHMS1554664-supplement-Sup_DataSet_4.xlsx-GO_MDD_AB-Unnamed_384
Genes (5): CDC42EP4, DMTN, KBTBD3, PEF1, TBXT

Column: NIHMS1554664-supplement-Sup_DataSet_4.xlsx-GO_MDD_AB-Unnamed_385
Genes (6): ACTC1, DACT2, EPB41, MYADM, OMA1, TTC3

Column: NIHMS1554664-supplement-Sup_DataSet_4.xlsx-GO_MDD_AB-Unnamed_386
Genes (6): ACTC1, HCLS1, MYSM1, SHH, TPPP3, ZNRF3

Column: NIHMS1554664-supplement-Sup_DataSet_4.xlsx-GO_MDD_AB-Unnamed_387
Genes (5): CARMIL2, FBXL7, OXTR, SOX17, USP1

Column: NIHMS1554664-supplement-Sup_DataSet_4.xlsx-GO_MDD_AB-Unnamed_388
Genes (5): CDK5, F2R, NCSTN, TRAIP, ZYX

Column: NIHMS1554664-supplement-Sup_DataSet_4.xlsx-GO_MDD_AB-Unnamed_389
Genes (6): ABR, ARHGAP35, FZD6, PM20D1, UBE2F, UTS2R

Column: NIHMS1554664-supplement-Sup_DataSet_4.xlsx-GO_MDD_AB-Unnamed_390
Genes (6): ARHGAP35, CAPN2, CTHRC1, IST1, SPTBN4, UBE2G2

Column: NIHMS1554664-supplement-Sup_DataSet_4.xlsx-GO_MDD_AB-Unnamed_391
Genes (6): CAPN13, RGMA, SPTBN4, TAOK1, UBOX5, WNK2

Column: NIHMS1554664-supplement-Sup_DataSet_4.xlsx-GO_MDD_AB-Unnamed_392
Genes (6): CAV3, CTSS, KLHL33, NPHS1, TAOK1, VCP

Column: NIHMS1554664-supplement-Sup_DataSet_4.xlsx-GO_MDD_AB-Unnamed_393
Genes (6): AMER2, IHH, KASH5, PRKN, SHC1, SLC8A1

Column: NIHMS1554664-supplement-Sup_DataSet_4.xlsx-GO_MDD_AB-Unnamed_394
Genes (6): ALKBH4, ANKZF1, DACT1, NEB, SHANK1, UBE2L3

Column: NIHMS1554664-supplement-Sup_DataSet_4.xlsx-GO_MDD_AB-Unnamed_395
Genes (6): ALOX15, ATXN7, KIRREL1, NDRG2, SH2B2, TRIM69

Column: NIHMS1554664-supplement-Sup_DataSet_4.xlsx-GO_MDD_AB-Unnamed_396
Genes (6): ADAMTS9, FRAT1, IQGAP3, KLHDC8B, NPHS1, WNT4

Column: NIHMS1554664-supplement-Sup_DataSet_4.xlsx-GO_MDD_AB-Unnamed_397
Genes (6): AMOTL1, ARPC5, CCIN, CNTN2, CPA3, KASH5

Column: NIHMS1554664-supplement-Sup_DataSet_4.xlsx-GO_MDD_AB-Unnamed_398
Genes (6): ADRA2C, BRD7, DDR2, SHANK1, ZC3H12A, ZNRF1

Column: NIHMS1554664-supplement-Sup_DataSet_4.xlsx-GO_MDD_AB-Unnamed_399
Genes (6): BTRC, EFNA5, FMNL3, KLHL32, SENP2, TMOD4

Column: NIHMS1554664-supplement-Sup_DataSet_4.xlsx-GO_MDD_AB-Unnamed_400
Genes (6): BAP1, CDC42EP3, GABRB3, PLA2G6, RACGAP1, UBE2H

Column: NIHMS1554664-supplement-Sup_DataSet_4.xlsx-GO_MDD_AB-Unnamed_401
Genes (6): ALOX15, BMP10, ILK, METAP1, PRR16, ZFP91

Column: NIHMS1554664-supplement-Sup_DataSet_4.xlsx-GO_MDD_AB-Unnamed_402
Genes (6): APEH, ARHGAP25, DRD1, NETO1, RNF220, WNT4

Column: NIHMS1554664-supplement-Sup_DataSet_4.xlsx-GO_MDD_AB-Unnamed_403
Genes (6): ARPC5, LEO1, LMOD3, NHLRC1, PRKG1, PRSS12

Column: NIHMS1554664-supplement-Sup_DataSet_4.xlsx-GO_MDD_AB-Unnamed_404
Genes (6): CHRFAM7A, KBTBD12, LMOD1, MAPT, OTUD4, VANGL2

Column: NIHMS1554664-supplement-Sup_DataSet_4.xlsx-GO_MDD_AB-Unnamed_405
Genes (6): ARPC2, CASP3, HTR3A, KLHL17, SHTN1, XIRP2

Column: NIHMS1554664-supplement-Sup_DataSet_4.xlsx-GO_MDD_AB-Unnamed_406
Genes (6): CLASP2, DCC, ERAP1, MESP1, SUMO2, TMOD4

Column: NIHMS1554664-supplement-Sup_DataSet_4.xlsx-GO_MDD_AB-Unnamed_407
Genes (6): CDC42EP3, ERAP2, GREM1, SPTA1, TRPV2, VHLL

Column: NIHMS1554664-supplement-Sup_DataSet_4.xlsx-GO_MDD_AB-Unnamed_408
Genes (6): BMP10, KLKB1, PRKCI, RNF222, SEMA4D, SMAD3

Column: NIHMS1554664-supplement-Sup_DataSet_4.xlsx-GO_MDD_AB-Unnamed_409
Genes (6): ARHGAP25, CLRN1, GPRC5B, USP49, WDSUB1, WNT7B

Column: NIHMS1554664-supplement-Sup_DataSet_4.xlsx-GO_MDD_AB-Unnamed_410
Genes (6): CACNB3, LAMTOR4, MPHOSPH8, PRKCD, S100A9, SHH

Column: NIHMS1554664-supplement-Sup_DataSet_4.xlsx-GO_MDD_AB-Unnamed_411
Genes (6): ARFIP1, C15orf62, CTSB, DAPK3, LMOD3, SIAH1

Column: NIHMS1554664-supplement-Sup_DataSet_4.xlsx-GO_MDD_AB-Unnamed_412
Genes (6): ADRB3, F2RL1, LMOD1, NXN, PRSS37, TRIM33

Column: NIHMS1554664-supplement-Sup_DataSet_4.xlsx-GO_MDD_AB-Unnamed_413
Genes (6): ARPC2, CPA6, IGFBP6, LRRK2, PELI1, RICTOR

Column: NIHMS1554664-supplement-Sup_DataSet_4.xlsx-GO_MDD_AB-Unnamed_414
Genes (6): CLASP2, FBXL22, OTUD1, SHROOM1, TMEM88, UTS2B

Column: NIHMS1554664-supplement-Sup_DataSet_4.xlsx-GO_MDD_AB-Unnamed_415
Genes (6): EVL, KLHL27, MBL2, MYOZ3, NUAK2, SOST

Column: NIHMS1554664-supplement-Sup_DataSet_4.xlsx-GO_MDD_AB-Unnamed_416
Genes (6): MIB2, PFN3, PMPCA, SDHAF2, SHH, SPTA1

Column: NIHMS1554664-supplement-Sup_DataSet_4.xlsx-GO_MDD_AB-Unnamed_417
Genes (6): CASP7, COL1A2, DDB1, HRH1, PRKCI, TOPORS

Column: NIHMS1554664-supplement-Sup_DataSet_4.xlsx-GO_MDD_AB-Unnamed_418
Genes (6): AGBL2, CLRN1, CTNNB1, DLC1, GMFB, KLHL14

Column: NIHMS1554664-supplement-Sup_DataSet_4.xlsx-GO_MDD_AB-Unnamed_419
Genes (6): CXCL1, HTRA1, LRRC8B, MARCHF5, MICALL2, RBPJ

Column: NIHMS1554664-supplement-Sup_DataSet_4.xlsx-GO_MDD_AB-Unnamed_420
Genes (6): ADAMTS15, ARHGAP12, AXIN2, KCNMB2, PRKCD, WWP2

Column: NIHMS1554664-supplement-Sup_DataSet_4.xlsx-GO_MDD_AB-Unnamed_421
Genes (6): ABLIM2, CFL2, MDM4, ROR2, SENP8, SPTAN1

Column: NIHMS1554664-supplement-Sup_DataSet_4.xlsx-GO_MDD_AB-Unnamed_422
Genes (6): ARFIP1, CSNK1G1, INPPL1, KLHL9, MYO1C, TAF10

Column: NIHMS1554664-supplement-Sup_DataSet_4.xlsx-GO_MDD_AB-Unnamed_423
Genes (6): ARF6, F2RL1, FCHSD1, RSPO1, SMURF1, TPP1

Column: NIHMS1554664-supplement-Sup_DataSet_4.xlsx-GO_MDD_AB-Unnamed_424
Genes (6): ADRB2, KEL, RICTOR, TTC8, UBE2J1, USP54

Column: NIHMS1554664-supplement-Sup_DataSet_4.xlsx-GO_MDD_AB-Unnamed_425
Genes (6): AVPR1B, LTN1, SEC11C, SHROOM1, TSC1, ZEB2

Column: NIHMS1554664-supplement-Sup_DataSet_4.xlsx-GO_MDD_AB-Unnamed_426
Genes (6): CHRNA5, DZIP3, MTOR, MYOZ3, NDEL1, SYNPO2L

Column: NIHMS1554664-supplement-Sup_DataSet_4.xlsx-GO_MDD_AB-Unnamed_427
Genes (6): CAPZA2, DLC1, ILK, MMP10, NLGN1, PJA2

Column: NIHMS1554664-supplement-Sup_DataSet_4.xlsx-GO_MDD_AB-Unnamed_428
Genes (6): BMPR2, CTNND2, MFAP4, MICALL2, TMPRSS5, ZYG11A

Column: NIHMS1554664-supplement-Sup_DataSet_4.xlsx-GO_MDD_AB-Unnamed_429
Genes (6): AKT1S1, ANPEP, CDK5, HDGFL3, TRIM13, WNT10B

Column: NIHMS1554664-supplement-Sup_DataSet_4.xlsx-GO_MDD_AB-Unnamed_430
Genes (6): ARHGAP12, CLPX, NDEL1, NLGN2, SPIRE2, TRIM71

Column: NIHMS1554664-supplement-Sup_DataSet_4.xlsx-GO_MDD_AB-Unnamed_431
Genes (6): ATP23, CFL2, CHRNB1, E2F4, HSP90B1, RNF208

Column: NIHMS1554664-supplement-Sup_DataSet_4.xlsx-GO_MDD_AB-Unnamed_432
Genes (5): BMERB1, INPPL1, ITGA1, PDIA3, USP47

Column: NIHMS1554664-supplement-Sup_DataSet_4.xlsx-GO_MDD_AB-Unnamed_433
Genes (6): ARF6, DPEP2, GREM1, SMTNL1, TRIM59, UBB

Column: NIHMS1554664-supplement-Sup_DataSet_4.xlsx-GO_MDD_AB-Unnamed_434
Genes (6): CDH2, MMP26, PLXNA4, SMAD3, TTC8, UBE2QL1

Column: NIHMS1554664-supplement-Sup_DataSet_4.xlsx-GO_MDD_AB-Unnamed_435
Genes (6): GGT6, GOLGA2, GPX1, HOXB9, RNF212B, TSC1

Column: NIHMS1554664-supplement-Sup_DataSet_4.xlsx-GO_MDD_AB-Unnamed_436
Genes (6): AQP1, BTBD18, JAM3, KLK1, PYGO1, TPM4

Column: NIHMS1554664-supplement-Sup_DataSet_4.xlsx-GO_MDD_AB-Unnamed_437
Genes (6): KBTBD13, KLK4, NCKAP5L, PDXP, SOX7, SYNPO2L

Column: NIHMS1554664-supplement-Sup_DataSet_4.xlsx-GO_MDD_AB-Unnamed_438
Genes (6): ARPC4, CDC42EP5, GRIK1, ILK, KLK2, RNF103

Column: NIHMS1554664-supplement-Sup_DataSet_4.xlsx-GO_MDD_AB-Unnamed_439
Genes (6): ARPC1A, ASB14, HSP90B1, KLK5, MCC, SERPINF2

Column: NIHMS1554664-supplement-Sup_DataSet_4.xlsx-GO_MDD_AB-Unnamed_440
Genes (6): ARPIN, KLHL41, KLK6, MLLT3, MLST8, SMAD3

Column: NIHMS1554664-supplement-Sup_DataSet_4.xlsx-GO_MDD_AB-Unnamed_441
Genes (6): CCDC88B, CRK, HBB, KLK11, PEDS1, PTEN

Column: NIHMS1554664-supplement-Sup_DataSet_4.xlsx-GO_MDD_AB-Unnamed_442
Genes (6): HOOK3, KLK13, PPP1CA, TPM4, TWF2, UBE2V1

Column: NIHMS1554664-supplement-Sup_DataSet_4.xlsx-GO_MDD_AB-Unnamed_443
Genes (6): COL3A1, CORO6, FMN1, NAIP, OTUB1, RARG

Column: NIHMS1554664-supplement-Sup_DataSet_4.xlsx-GO_MDD_AB-Unnamed_444
Genes (6): ARPIN-AP3S2, CDC42EP5, CEP120, MAGEL2, NAALADL1, VANGL1

Column: NIHMS1554664-supplement-Sup_DataSet_4.xlsx-GO_MDD_AB-Unnamed_445
Genes (5): ARPC4-TTLL3, ATG4B, DAPK3, KRT8, TNKS

Column: NIHMS1554664-supplement-Sup_DataSet_4.xlsx-GO_MDD_AB-Unnamed_446
Genes (5): AKAP13, BMP1, JUP, SERPINF2, SHANK3

Column: NIHMS1554664-supplement-Sup_DataSet_4.xlsx-GO_MDD_AB-Unnamed_447
Genes (6): ADAM29, GAN, LMOD2, MAGEL2, MLST8, RNF213

Column: NIHMS1554664-supplement-Sup_DataSet_4.xlsx-GO_MDD_AB-Unnamed_448
Genes (6): ADAM9, CHRNA9, FBXO17, INS, PLA2G1B, XIRP1

Column: NIHMS1554664-supplement-Sup_DataSet_4.xlsx-GO_MDD_AB-Unnamed_449
Genes (5): ADAM18, ANTXR1, BRK1, C12orf76, S1PR1

Column: NIHMS1554664-supplement-Sup_DataSet_4.xlsx-GO_AD_FB-intersection
Genes (213): ABCA7, ABCC2, ABCC8, ACSM2B, ACSM3, ADIPOR2, AGK, AKAP8L, AKR7A2, ALS2, ANK1, ANLN, AP2B1, APOE, ARFRP1, ASPM, ASPN, ATG16L1, ATP1A2, B4GALT1, B4GALT7, BAD, BCAR1, BMP7, BRCA1, C1QBP, CACNG3, CASP10, CASR, CBFB, CCNT2, CCR6, CD38, CD4, CD40, CD44, CD74, CDC42, CDK5RAP3, CELSR1, CELSR3, CFLAR, CFTR, CIRBP, CLPTM1, CNN2, CNOT3, COPZ2, CRY1, CSK, CX3CL1, CYP26B1, CYP51A1, CYTH3, DBH, DBNDD1, DCN, DDX1, DDX43, DERA, DKK3, DPEP1, DPM1, DSG2, DVL2, EFNA2, EHD3, ELAC2, ENO3, EPHB2, ERCC1, ETFB, FCGR2B, FERMT2, FGF21, FGF22, FGR, FKBP1A, FKBP4, FKBP7, FOXC1, FUS, GCLC, GGT5, GNAI3, GOPC, GPC1, GSTP1, HDAC7, HDAC9, HIF1A, HS3ST1, HSPA5, HSPB6, IFNG, IGF1, IRAK3, ITGA2B, ITGA3, ITGAL, JAK2, JARID2, KCNQ1, KDM1A, KMT2E, KRIT1, LAMC3, LAP3, LARS2, LASP1, LIG3, LTBP4, LTF, LUC7L, MAD1L1, MAP2K4, MAP3K20, MAPK3, MAPK8IP2, MARK4, MDH1, METTL22, MNAT1, MPO, MTMR3, NDUFAB1, NDUFAF7, NFYA, NME1-NME2, NME8, NOP58, NR1H3, NR1H4, NUP160, OGFOD1, OPRK1, PAF1, PAFAH1B1, PANX1, PAX6, PAX7, PDK4, PGLYRP1, PGM3, PIK3C2A, PIK3CB, PKN2, PLA2G10, PLAUR, PNPLA3, POLR2E, POLR2J, POLR3B, POU1F1, PPP1R12A, PPP1R13L, PPP5C, PRMT5, PSMC4, PSMC5, PVR, RAB27B, RAB7A, RABEP1, RAD52, RAE1, RC3H2, RHBDF1, RHOA, RPL18, SBNO2, SCIN, SEMA3F, SEZ6, SH2D2A, SIDT1, SLC22A16, SLC25A13, SLC25A17, SLC25A24, SLC6A13, SLC7A2, SLC8B1, SNAI2, SNRPD3, SNU13, SOX8, SP100, SPAG9, SPAST, SPHK2, SPI1, SPTB, STAP1, STPG1, STX1B, TNFRSF1B, TRAPPC6A, TREM2, TRIM32, TSG101, TYRO3, UPF1, USP2, VAMP3, VIM, VPS35, WAPL, WNT16, ZC3H3, ZIC2, ZMYND10, ZRANB1

Column: NIHMS1554664-supplement-Sup_DataSet_4.xlsx-GO_AD_FB-Unnamed_10
Genes (264): ABCA7, ABCC1, ABCC8, ACER3, ACSM2B, AKAP8L, AKR1B1, ANK1, AP2B1, AP2S1, APOC1, APOE, ARFGEF1, ARHGAP31, ARHGAP33, ARRB2, ARSA, ASIC4, ASPM, B4GALT1, BAD, BAZ1B, BCL3, BID, BMP7, BRCA1, BUD31, CACNA1S, CACNG3, CASP2, CASP8, CCL26, CD14, CD33, CD38, CD6, CDC27, CFLAR, CHMP2B, CIRBP, CLC, CLTCL1, CLU, CNN2, CR2, CROT, CRTAM, CRY1, CTDP1, CTNNA1, CTNNA2, CTSA, CYP26B1, DCN, DDX11, DDX19B, DDX5, DMC1, DMPK, DNAJA2, DNMT1, DPEP1, DSG2, DVL2, E2F2, EDN1, EFEMP1, EGR1, EIF3A, EPHA7, ERCC1, ERCC2, ERH, ESR1, ETFBKMT, FAM20A, FBXO31, FCGR2B, FERMT2, FGF22, FKBP1A, FKBP4, FKBP5, FOXC1, FYN, GGT1, GHR, GIPR, GNAI3, GNPNAT1, GPC1, GPR75, GSTZ1, HAUS4, HDAC4, HDAC7, HMGCS1, HOXA11, HSP90AA1, HYAL2, IFI35, IFNA6, IFT20, IK, ISL1, ITGA2B, ITGA3, ITGA4, ITGAL, ITGB5, JAK2, JARID2, KCNN4, KDM2B, KIF1B, KITLG, KMT2E, KRIT1, LTF, MAN2B2, MAPK3, MAPK8IP2, MARK4, MAVS, MBD3, MCUB, MEIS3, MEOX1, MGST1, MPC1, MPO, MRC2, MRE11, MT3, MTA3, MTMR4, MYLIP, MYO9A, NCAPD2, NCBP3, NEDD4L, NEFH, NFATC2, NME4, NME8, NPAS1, NR1H4, NSF, NSMAF, NTHL1, NTSR1, OSBPL5, PAF1, PAFAH1B1, PAIP2B, PALM, PARP3, PAX2, PAX6, PDK4, PDZRN3, PFKFB2, PFN1, PGM1, PGS1, PHF20, PICALM, PIK3CB, PIK3CG, PKP2, PLAUR, PLCH1, POLB, POLD1, POLR2B, POLR2E, POLR2J, POLR3B, POMT2, POU1F1, PPP1R13L, PPP1R15A, PRDM1, PRKCQ, PROM1, PRPF6, PRSS8, PSMC5, PSMC6, PTK2B, PYCARD, RAB10, RAB21, RAB7A, RABEP1, RAD52, RALA, RBM23, RC3H1, RELB, REST, RGCC, RHOA, RIOK2, RNASET2, ROCK1, RORA, RPL31, RPS24, RPUSD1, RUNX3, SARM1, SARS1, SBNO2, SCIN, SDCCAG8, SERPINB3, SETD1A, SEZ6, SIRT2, SKAP2, SLC11A1, SLC25A17, SLC25A24, SLC27A5, SLC2A3, SLC7A9, SMARCB1, SNAI2, SNRNP40, SNU13, SNX1, SORL1, SOX8, SPAST, SPO11, SREBF1, SRF, ST6GAL1, STAP1, STX12, STX1B, STX4, SYNE2, TAC1, TBC1D20, TBC1D23, TBX21, TBXA2R, TFAP2B, TIMP2, TMEM161A, TNFAIP3, TNFRSF1B, TOMM40, TREM2, TYMP, USP2, VPS35, VPS41, WIZ, WNT16, ZFYVE21, ZP4

Column: NIHMS1554664-supplement-Sup_DataSet_4.xlsx-GO_AD_FB-Unnamed_11
Genes (288): AACS, ABCA7, ABCB11, ABCC2, ACHE, ACIN1, ACP3, ACSBG1, ACSM3, ADAMTS4, AGK, AKAP8L, ALDH3A1, ALDOA, AP2S1, APOA4, APOBEC3H, APOC1, APOE, APP, ARFGEF1, ARHGAP31, ARID4A, ARSB, ATP10B, ATP1A2, ATXN3, AZGP1, B3GAT1, BCAR1, BCL3, BCLAF1, BECN1, BIN1, BMP7, BSCL2, CACNG4, CAMSAP3, CBL, CCDC88C, CCR2, CCRL2, CD74, CD79B, CD9, CD93, CDC42, CDH1, CDX1, CENPQ, CFLAR, CHD5, CHMP5, CLASP1, CLU, COLEC12, CPEB2, CRISP1, CRTAM, CRY1, CTDP1, CTNNA2, CTPS1, CTSH, CUL1, CX3CL1, CYBA, CYP26B1, CYTH3, CYTH4, DCN, DDX19A, DEFB114, DHX33, DNAJB6, DNM1L, DOCK8, DRD4, DTNBP1, DVL2, DYRK3, EDN2, EED, EFNA3, EIF4EBP2, EPHA1, EPHA3, EPN1, ERCC1, ERCC2, ERH, ETFA, ETV2, EXTL3, FAP, FBXW7, FCER1G, FERMT2, FGFR2, FKBP1A, FKBP3, FKBP4, FKBP5, FOXC1, FUS, GAB2, GAL, GATB, GCFC2, GGCT, GGTLC2, GHR, GJA10, GOLPH3, GOPC, GPC1, GPX7, GSTP1, GTF3C1, HDAC4, HDAC7, HDAC9, HIF1A, HOXA11, HPX, HSP90AA1, HSP90AB1, HYAL2, IFNA8, IL10, IL34, INTS13, IP6K2, IRAK3, ISL1, ITGA2B, ITGA3, ITGA4, ITGB1, JAK2, KCNN4, KDM5A, KITLG, KLC3, LOXL3, LRP4, LTF, LY86, MACROH2A2, MAP2K4, MAP3K9, MAPK3, MARK4, MED24, MEF2A, MGST1, MS4A2, MTA3, MYLIP, MYOM2, NDE1, NECTIN1, NGEF, NHERF1, NME4, NME8, NR1H3, NR1H4, NSUN2, NTHL1, NUMBL, NUP50, OVGP1, P2RX7, PAF1, PAFAH1B1, PALM, PAX2, PCDHB2, PDK2, PFN1, PGS1, PIAS1, PIAS2, PICALM, PIK3C2A, PIK3CG, PIK3IP1, PIK3R2, PKD1, PKN2, PKP2, PLAUR, PLCD4, PLEKHA1, PLXND1, POLA2, POLB, POLR2B, POLR3E, POLR3H, PPARG, PRKCQ, PRL, PRLR, PRMT5, PRPF31, PRPF6, PSMC4, PSMC6, PTCD2, PTK2B, PTPMT1, PTPN3, PTPRS, PVR, PYCARD, RAB10, RAB27B, RASAL1, RC3H2, REST, RGS9, RHOA, RNF40, RORA, RPA3, RPL6, SARS1, SCARB1, SDHA, SELENOI, SERPINB3, SERPINE2, SH3BP1, SLC25A17, SLC29A1, SLC2A3, SMARCE1, SMG6, SNAI2, SNAP23, SNU13, SOX8, SPAG9, SPI1, SPO11, SPRTN, SPTLC1, SREBF1, SRF, SS18L2, ST6GAL1, STAG1, STX12, STX1B, SUN2, SUPV3L1, TAC1, TBC1D23, TBXA2R, TCL1A, TFPI, TFRC, TGFB1, TGFBR3, THBS4, TNFAIP3, TNPO3, TRAF1, TREM2, TRIOBP, TRIP6, TSG101, UNG, USP2, USP28, USP6, UTP18, UXS1, VCAN, WAC, WNT2, WNT6, XRCC1, YAP1, YPEL3, ZRANB3

Column: NIHMS1554664-supplement-Sup_DataSet_4.xlsx-GO_AD_FB-Unnamed_12
Genes (285): ABCB6, ABCC8, ACACB, ACE, ACIN1, ACP3, ADIPOR2, AGA, AJUBA, AK7, AKR1A1, ALDOA, ANKRD27, AP5M1, APOA2, APOC1, APOC2, APOE, APP, ARG2, ARL1, ARRB2, ARSA, ASPM, ATP8B3, AZGP1, B4GALT6, BAZ2A, BIRC3, BMP5, CACNG3, CALCOCO1, CAMK2A, CAND1, CASP8, CBFB, CBL, CCDC124, CCDC88C, CCL26, CCNK, CCNT2, CCR2, CCR6, CD244, CD38, CD44, CD9, CDC27, CDC42, CDC42EP1, CDHR3, CDKN1B, CDS1, CEACAM1, CELF1, CHMP4B, CHRNE, CIRBP, CLC, CLTCL1, CPB2, CTSH, CX3CL1, CXCR4, CYBA, DCN, DDX19B, DHX36, DKKL1, DLG1, DMC1, DOC2A, EEA1, EEF1E1, EFNA2, EFNB2, EIF4EBP2, EPHA1, EPS8, ERCC2, ETFDH, ETV1, EVX1, EXOSC7, F2, F7, FAM168A, FASLG, FBXW7, FCGR2B, FGF21, FGF22, FKBP3, FKBP5, FOXC1, FTSJ3, FUT6, GAR1, GGCT, GNPNAT1, GPER1, GSTZ1, GTF2IRD1, HBEGF, HDAC4, HIF1A, HPX, HSPA5, IARS2, ICA1, IFRD1, IGF1, IGSF9, IK, IKBKB, INPP5D, INPP5K, IPCEF1, ITGB1, IYD, JAK2, JARID2, KAT2A, KDM1A, KDM3A, KDM5A, KIF17, KIF1B, KMT2C, KPNB1, LEFTY2, LHX5, LHX6, LIF, LILRB2, LRPPRC, LTF, LY86, LY9, MAPK8IP2, MAPK9, MED24, MEF2A, MGST1, MICALL1, MLH1, MMP2, MNAT1, MOCS3, MOGS, MRE11, MS4A1, MTA3, MTMR2, MUL1, MVP, MYO16, NCAPH2, NCF4, NCK2, NEDD4, NFKBIA, NGEF, NHERF2, NKX2-3, NME4, NME6, NNT, NPHS2, NR1H4, NSF, NSFL1C, NSUN2, NTSR1, OPTN, OR2A4, OVOL2, P2RX7, PAFAH1B1, PAX2, PAX7, PAX8, PCNA, PGM3, PHB1, PHF7, PICALM, PIGR, PIH1D1, PIP5K1B, PITPNM3, PKD1, PLA2R1, PLCL1, PLEKHA1, POLA2, POLB, POLDIP3, POLR2E, POLR3G, PPID, PPP5C, PRDX6, PRKAR2B, PRKCQ, PRPF31, PSEN1, PTK2B, PTPRC, RAB21, RAB7A, RAB8B, RAD51, RAI1, RAPGEF2, RASD2, RBBP5, RELA, RELB, RET, RHOA, RNF40, ROCK1, RPLP0, SAMHD1, SART3, SCARF1, SDHA, SGK1, SH3BP1, SIRT1, SIRT2, SIRT6, SLC27A5, SLC27A6, SLC29A1, SLC35D1, SLC7A9, SMARCD3, SNAI2, SPAG9, SPARCL1, SPINK2, SPTB, SPTLC1, SPTLC2, SREBF1, SRF, STAT5A, STK4, STX12, STX1B, STX4, STX6, SUN2, TCERG1, TFRC, THBS4, TLK2, TNFRSF21, TOMM40, TOMM40L, TPR, TRAK2, TREM2, TRIM32, TRIM37, TRPM7, TSPAN32, UBE2K, UBTF, ULK3, UNG, USP13, VAMP3, VRK2, VRK3, WDR62, WDR77, WNT2, WNT6, XRCC1, ZC3H3, ZPBP

Column: NIHMS1554664-supplement-Sup_DataSet_4.xlsx-GO_AD_FB-Unnamed_13
Genes (298): AARS1, AASS, ABCB4, ABCG2, ACACB, ACAD11, ACE, ACHE, ACKR4, ACP3, ACSBG1, ACSL3, ADIPOR2, AKAP11, AKAP8L, ALDOA, ANK1, AP1AR, AP2S1, AP3D1, APEX1, APOC1, APOC2, APOC4, APP, ARFGEF1, ARFRP1, ARRB2, ATP10D, ATXN3, AXL, B4GALT1, B4GALT4, BCAM, BCL3, BECN1, BIN1, BMP7, BRCA1, BTBD1, C1QBP, CAPG, CAPN3, CASP2, CBL, CBX5, CD38, CD79B, CDC45, CDKN2A, CEACAM6, CELF1, CERS4, CHKB, CHMP2B, CHMP3, CHN1, CLASP1, CLTCL1, CLU, CNGB1, CPQ, CSDE1, CSK, CST7, CXCR4, CYFIP2, DCN, DDX41, DLG1, DLX2, DMC1, DNMT1, DNMT3B, DPEP1, EDN1, EED, EIF2B3, EIF4E, ELMO2, EML2, EPHA10, EPHA3, EPO, ERCC2, EZH2, FCER1G, FDFT1, FGF21, FGF23, FKBP1A, FKBP4, FKBP8, FNIP2, FOXO3, FUT2, FZD3, GDF15, GIGYF2, GIPR, GNAS, GPC1, GPLD1, GRIN3B, GSDMD, GSTP1, GUCA1A, HERC1, HEXB, HHEX, HIF1A, HMGB1, HNRNPC, HSP90AA1, IBTK, IGF1, IL2, IL2RA, IL34, INPP5D, INPP5K, IPPK, ISL1, ITGAM, ITGB1, JAK2, JARID2, KATNA1, KITLG, KLHL20, KPNA6, LILRB4, LIPC, LNPEP, LSM5, LUC7L, LYPD5, MAP3K4, MAPK1, MAPK3, MARK1, MARK2, MARK4, MAVS, MBD3, MCM7, METTL1, MGST1, MGST3, MIEF1, MLXIPL, MOCS1, MON2, MPHOSPH10, MRC2, MSX2, NCK2, NDE1, NECTIN2, NEU2, NME1, NME6, NPRL3, NR1H3, NR2E1, NRCAM, NT5C3A, OGG1, OPRD1, OPTN, OSR1, OXT, OXTR, PABPC1L, PAF1, PAX6, PAX7, PDCD10, PDCD2, PDCD4, PDE4B, PDGFB, PDGFRB, PIBF1, PICALM, PIKFYVE, PKD1, PKP2, PLCG1, PNPLA2, POLD1, POLR1G, POLR2E, POLR2F, POLR2L, PON1, PRKCQ, PROM1, PRPF3, PSEN1, PTK2B, PTPN3, PTPRC, PTPRS, PVR, PWP1, RAB11FIP3, RAB21, RAB29, RAB7A, RAD50, RAE1, RASA1, RBMS1, RC3H1, RDH10, REXO2, RHOA, RNF4, RNF40, ROCK1, RPL18A, RPL23, RPL26, RSF1, RTF2, RUFY3, RUNX3, SART3, SCAP, SCARB1, SEC61A1, SEMA3A, SGMS2, SH3BP2, SIRT2, SIRT6, SLC25A3, SLC25A36, SLC27A5, SLC35A3, SLC66A1, SLURP1, SMARCB1, SPAG9, SPAM1, SPARC, SPAST, SPINK7, SPN, SPR, SQSTM1, SRF, SRRT, STMN4, STX12, STX1B, STX3, STX4, STX6, STXBP6, SYMPK, TAF12, TAOK2, TBP, TBX21, TFIP11, TFRC, TGFB1, TIMM21, TMEM161A, TNFAIP3, TPO, TPTE2, TRAF4, TRIM37, TRIOBP, TSG101, TTC19, TUBE1, TXK, UAP1, UBE2Q1, UBE3D, UCHL5, USH2A, UTP6, VDAC1, VDR, WDR1, WHRN, WIPI2, WNK4, WNT5A, XRCC1, YAP1, ZC3H13, ZMPSTE24

Column: NIHMS1554664-supplement-Sup_DataSet_4.xlsx-GO_AD_FB-Unnamed_14
Genes (298): A4GALT, AACS, ABAT, ABCC9, ABI2, ACKR4, ACSS3, ACTB, ADAM22, ADAP1, AJUBA, AKR1C2, AKT2, ANLN, AP3M2, APOA4, APOBEC2, APOBEC3F, APOC2, APP, ARCN1, ARFGEF3, ARRB2, ASPN, ATM, ATXN3, BAX, BCAM, BCL2L1, BCLAF1, BECN1, BMP5, BMP8B, BRCA1, BST1, C3, CA2, CALCOCO1, CALCR, CAMK2A, CASP6, CBX5, CCL20, CCNK, CD180, CD207, CD33, CD4, CDC14A, CDC6, CDK2, CDK9, CENPF, CENPQ, CEP89, CHD5, CHDH, CHI3L1, CHMP2B, CHRM3, CIDEC, CLASP1, CLASRP, CLCA1, CLTA, CLTCL1, CNGB1, CNOT1, COA1, COA8, COL5A3, CR1, CR1L, CRKL, CSK, CTNNA1, CTNS, CTTNBP2, DDB2, DDHD1, DDX19A, DERA, DNM2, DSP, DYRK3, EARS2, EDN1, EED, EFTUD2, EHD3, ELMO2, ENAM, EP300, EPHA7, EPHB2, EPHB4, EPO, EPS8, ERCC1, EXOC5, EXOSC5, EYA2, FAM20A, FAP, FBLN1, FCER1G, FERMT2, FGF8, FGFR1, FKBP1B, FLVCR2, FOXC1, FSCN1, FUS, GAB2, GAR1, GH2, GIPR, GLRA1, GNLY, GNPNAT1, GPC2, GPX8, GTF2B, HAVCR2, HHEX, HIF1A, HIPK2, HJV, HMGCS1, HMOX1, HNF1A, HOXA5, HSPA2, ICAM2, IFNA21, IFNG, IFNGR1, IL4R, IL6, INPP5D, IRAK3, ITCH, ITGAV, JAK3, JARID2, KCTD9, KIF1C, KIFBP, KLHL20, LIG1, LRP4, LTF, MACROH2A1, MACROH2A2, MAGI3, MAPK8IP2, MAPK9, MAPKAPK5, MARK2, MBD2, MBIP, MCM7, MDN1, MECOM, MGLL, MGST1, MTMR3, MYO16, MYOM2, NDUFB2, NECTIN4, NET1, NFKBIA, NFYC, NHERF1, NHLH2, NME1, NME2, NME4, NODAL, NOL11, NR1H3, NR1H4, NSF, NTN4, NUP88, OAS1, OBSL1, OMG, OPRK1, P2RX7, PAFAH1B1, PALM, PANX1, PAX6, PDGFRB, PHF20, PICK1, PIGG, PIK3CA, PLAUR, PLCG1, PLXNA2, PMAIP1, PMM2, POLR2C, POLR2F, POLR3H, PPARG, PPIF, PRDX1, PREP, PRKDC, PRL, PSEN1, PTGS1, PTK2B, PTPA, PYCARD, RAB10, RAB21, RAB7A, RANBP3, RAPSN, RASA4B, RASD2, RASIP1, REST, RET, RFC1, RHOA, RHOT1, ROCK1, RPP25, RTN4, SAMD4B, SCARB1, SCIN, SDF4, SETD1A, SF3A1, SGPP1, SH3YL1, SIRT1, SIRT6, SLC17A5, SLC27A1, SLC35A3, SLC35D1, SLC39A13, SLCO1A2, SMARCD1, SMUG1, SNCA, SOAT1, SOCS5, SPA17, SPAG9, SPAST, SPRED1, SPRY2, SPTLC2, SQSTM1, ST3GAL1, ST3GAL5, ST6GALNAC2, STK24, STRADB, STX4, STX6, TAC1, TAF12, TAF1C, TAOK2, TEAD3, TFAP2B, TGFB2, TGFBR3, THRAP3, TIMP4, TNFAIP3, TNFRSF11A, TRAF5, TREM2, TRIM32, TRIT1, TSG101, TSPOAP1, UFD1, UNG, VPS4B, WBP4, WDR81, WNT9B, XPNPEP1, XRCC1, ZRANB3

Column: NIHMS1554664-supplement-Sup_DataSet_4.xlsx-GO_AD_FB-Unnamed_15
Genes (277): ABCC2, ACHE, ACKR3, ACSBG2, ADAM10, ANKRD1, ANKRD27, AP3M2, AP4E1, APOA1, APOE, APP, ARG2, ARHGAP35, ARID4A, ARSA, ART1, ATP5F1D, ATP6V0A1, AXL, BAZ2A, BECN1, BMP7, CALCOCO1, CALM2, CAMSAP3, CANX, CASP4, CBX1, CBX5, CCAR1, CD4, CD44, CD6, CD9, CDC42, CDC7, CDH1, CDK9, CHIT1, CHMP2A, CHMP5, CHRNA2, CLU, COLGALT1, CR1, CRY1, CTLA4, CTNNB1, CTSW, CXCR5, CYBA, DCN, DCT, DEDD, DGKD, DHX36, DIS3, DMP1, DMPK, DNAH9, DNASE2B, DNM2, DNPH1, DOC2A, DOCK7, DOCK8, DROSHA, DYNC1LI2, EDN1, EFNA2, EFNA3, EFNA4, EGR1, ELMO1, ELOVL5, ENO3, EPHA1, EPHA3, EPHB4, ERCC2, FBLN1, FCER1G, FCSK, FGF10, FKBP9, FLT4, FLVCR1, FMO3, FOLH1, GCH1, GIGYF2, GNAT1, GPER1, GPX4, GSN, GSTZ1, GTF2B, GTSE1, HAVCR2, HDAC10, HDAC9, HES1, HHEX, HIF1A, HMGB1, HSP90AA1, IFNA5, IGF1, IL26, IQSEC3, IRF5, ITGA8, ITGB1, ITGB5, JMJD6, KCTD13, KDM5A, LACRT, LAG3, LDLR, LIMA1, LTA4H, MACROH2A2, MADCAM1, MAP2K6, MAP4K3, MAPK1, MAPK3, MARK4, MAU2, MBD1, MBOAT7, MCM2, MCM3, MDM2, MED24, MIEF1, MIER2, MTSS2, MUL1, MYH10, NCK1, NCK2, NECTIN2, NF1, NKTR, NME2, NME6, NR1H4, NT5C, NTSR1, NUP160, NUP62, OSBPL5, OXTR, PARP2, PAX7, PAX8, PCSK5, PDGFB, PEX11A, PHF23, PIH1D1, PIK3C2B, PIK3CB, PIK3R1, PIK3R2, PINK1, PKD1, PLCB2, PLEKHA1, PLIN5, PNPLA3, POLR2C, POMZP3, PRDX6, PRL, PRLH, PROX1, PRPF3, PRPF8, PSMC5, PTDSS2, PUM1, PURA, RAB21, RAB8B, RAPSN, RBFOX2, RDH13, REEP1, RFC2, RFFL, RGS11, RHOA, RNF112, RNF14, RPL28, RUFY3, SARS2, SCAP, SCARB1, SCARF1, SEMA6A, SENP1, SGTA, SH3BP1, SIRT1, SIRT6, SLC16A8, SLC1A3, SLC27A6, SLC35A3, SLC35B1, SLC5A4, SLC6A4, SLC9A1, SMAD4, SMAD7, SMARCB1, SMC3, SMPD3, SNRPB2, SNRPD3, SNW1, SORL1, SOX10, SOX8, SP100, SPAG9, SPRY2, SREBF2, SRF, ST6GAL1, ST6GALNAC5, STAP1, STX4, STX6, SYMPK, TAB1, TARBP1, TBPL1, TBX21, TCOF1, TESC, TGFB2, THBS1, TK1, TLK2, TNFAIP3, TNFRSF1B, TNFSF13B, TNPO1, TOP2A, TRIM32, TRPC7, TSG101, TSPAN14, TUBA3D, UBE2I, UFD1, UTP25, VAMP8, VRK2, WBP2, WFDC1, WHRN, WIPI1, WIZ, WNK1, WNT6, XRCC6, YAP1, ZMYND8, ZNF768, ZW10

Column: NIHMS1554664-supplement-Sup_DataSet_4.xlsx-GO_AD_FB-Unnamed_16
Genes (258): ABCC8, ACR, ACSL3, ACTL6B, ADGRA2, ADRA2A, AGA, AKAP6, AKR1B1, AKR1C3, ALOX5, ALPL, AP2S1, APEX1, APLF, APOE, APP, AQP3, ARHGAP21, ARHGAP31, ATM, ATP1A2, B3GNT7, B4GALNT2, BCL6, BMP7, BMPR2, C15orf62, C4BPB, CAMTA2, CAPN3, CASP3, CAT, CBLC, CCL22, CCM2L, CD36, CDC23, CFL1, CHFR, CHRNA3, CHST5, CKAP4, CPM, CRY1, CTNNA1, CTPS1, CXCL12, CXCR4, CXCR5, CYLD, CYSTM1, DAG1, DCN, DDX11, DDX41, DIXDC1, DLG4, DNAJB6, DNAJC13, DNAJC2, DOP1A, EDN1, EIF4EBP3, ELN, ELOVL5, EP300, EPN2, EPS8, EYA1, F11, FCER1G, FKBP1A, FKBP1B, FURIN, FXYD5, GAPDH, GARS1, GCC2, GGA1, GHRL, GLRX2, GMPPB, GNA15, GOPC, GPX2, GSTP1, GTF2A1, HAUS2, HAVCR2, HBEGF, HDAC1, HDAC10, HDAC5, HIPK2, HMGCS1, HOXA9, HOXB13, HSP90AA1, HSP90AB1, HSPH1, ICAM1, IFNA16, IGF1R, IK, IL1B, INPP5D, INPP5K, IP6K1, IQGAP1, IRX1, ITGB1, JAK3, JARID2, KARS1, KHSRP, KIF25, KLHDC9, KLHL20, KPNA6, KPNB1, LHX5, LNPEP, LRCH4, LRPPRC, LTF, LTK, LYN, LZTS3, MACROH2A1, MACROH2A2, MAN2A1, MAP1S, MAP4K5, MAPK3, MARS1, MBD4, MED24, MFF, MGST1, MLXIPL, MMP11, MMP9, MPDU1, MPHOSPH10, NCK1, NCK2, NFATC1, NFYC, NHERF1, NID2, NISCH, NME1, NODAL, NRF1, NUMB, P2RX1, PARP10, PAX2, PAX7, PCBD2, PDCD4, PDLIM1, PDPN, PERP, PIAS1, PIAS2, PICK1, PIH1D1, PIP5K1A, PLB1, PLCE1, POLB, POLR2E, POLR2L, POLR3G, PPARG, PPIF, PRKN, PRL, PRPF4, PSD2, PSEN1, PSMC3, PTK2B, PTPRC, PTPRS, PURA, RAB3A, RAB8B, RAD50, RAD51, RANBP1, RB1, RBX1, RET, RETSAT, RHOA, RIPK2, RNF14, ROCK1, ROS1, RPL19, RSF1, RYBP, SCIMP, SEC24B, SEMA3C, SEPTIN12, SEZ6L, SH3BP2, SH3PXD2A, SIK1, SIRT6, SLC10A1, SLC25A32, SLC27A2, SLC35B1, SLC35B3, SLC5A4, SMARCE1, SNRPN, SNU13, SPP1, SRP54, ST18, STAT1, STX3, STX4, SUN2, SYNE2, TAOK2, TBX21, TFB1M, TFRC, TNFSF11, TOP2A, TPO, TPR, TPX2, TRADD, TRAF3, TRIB3, TSHB, TSPAN32, TXK, UFL1, VAC14, VDAC1, VPS26A, VPS4A, WIZ, WNT5A, XRCC1, XRN2, YAP1, ZNF207, ZRANB3
